Paper: PMC10772042
Gene lists read by software from the paper's tables and supplementary files (Rummagene). Names were converted to human gene symbols, whatever the organism studied; row order is not kept.

Column: engquist_et_al_2023_supplementary_table_2_ddad175.xlsx-TIRMneg_Ctrl_DTU_DTE-Unnamed_1
Caption: in TIRM+ samples versus controls, with an overlap of 25 genes in both comparisons (**Supplementary Table S2**)  Click here for additional data file
Genes (76): ADH1B, ANKRD49, ARF5, ARL1, ATOSA, C11orf58, C2CD2L, CAND1, CCDC91, CDK4, CDK9, CLPP, CNGA1, COA8, COL7A1, COMMD2, CTDSP1, DDR1, DYNC1I2, EIF3E, ELK1, ENDOV, EPB41L1, F3, FBH1, FBXL5, GATAD2A, GLRB, GOSR1, HEXA, IL15RA, JPT1, KCNT1, LARP7, LPL, LTBP4, MBP, MDK, MECOM, MT1M, MTHFSD, MYH14, N4BP1, NFATC1, NFS1, NISCH, NUP42, PCSK6, PDZD2, PEX10, PFKL, PITPNM1, POLR1C, POLR2M, PPP1CC, PPP1R12A, PRKAG3, RELB, RFX5, RO60, RPS2, SESN1, SETD4, SH3BGR, SLC25A32, SLC43A1, SMARCAL1, SNX3, TRIM8, UBA3, UBE2E3, ULK3, UVRAG, XAF1, ZBTB46, ZNF880

Column: engquist_et_al_2023_supplementary_table_2_ddad175.xlsx-TIRMpos_Ctrl_DTU_DTE-Unnamed_1
Caption: in TIRM+ samples versus controls, with an overlap of 25 genes in both comparisons (**Supplementary Table S2**)  Click here for additional data file
Genes (136): ACTB, ACTG1, ADH1B, AKT2, AMDHD2, ANKRD49, ARF5, ARL1, AUP1, BCL2L13, C2CD2L, CACNA2D3, CAMKK1, CAMLG, CAND1, CBX5, CCDC88A, CCSER2, CEP85, CHRND, CIAPIN1, CLU, COL7A1, COMMD2, COPS6, CRTAP, DDB2, DDR1, DIS3L, DMRT2, DTWD2, DUSP23, EIF3E, ELN, ELP1, ENDOV, ENO1, EPB41L1, EPM2A, FAM156A, FAM47E, FEZ2, FUT8, FUZ, GATAD2A, GGA2, GHR, GLI4, GPNMB, HDAC2, HDDC2, HLA-B, HM13, HNRNPUL1, IFI16, ITPRID2, LSM6, MAGED2, MAPK12, MBD1, MCM7, MDK, MECOM, MEIS1, MLF1, MMP14, MT1M, MTHFSD, NACA, NDUFC1, NMD3, NPIPB2, OAF, P3H1, PALLD, PDPN, PEX10, PFKL, PITPNM1, POLR1C, PRIMPOL, PRMT9, PSPH, PTPRS, PWWP2A, RAB23, RAP1B, RASA4B, RBFOX2, RELB, RO60, RPL26L1, RPP38, RPS24, RPS27A, SAMD4A, SCAP, SEC22C, SELENOF, SERGEF, SESN1, SETD4, SH3BGR, SLC3A2, SNAP29, SNX3, SNX5, SPSB3, SUPT5H, TBC1D1, TBC1D4, TBCD, TCEAL8, TCF12, TCF3, TKT, TMBIM6, TMEM18, TMEM59, TNNT1, TOB1, TPM4, TRIM8, TRIP6, TSPAN3, TUT1, UBXN6, ULK3, USP6, VAMP8, XAF1, YES1, ZBTB46, ZFYVE1, ZNF768, ZNF880

Column: engquist_et_al_2023_supplementary_table_1_ddad175.xlsx-TIRMneg_Ctrl_DEGs-Unnamed_1
Caption: genes up-regulated and 542 down-regulated after adjustment for multiple testing (Fig. 1A and B, **Supplementary Table S1**)  Click here for additional data file
Genes (47): ABCA8, ADCK2, AGPAT1, ALPG, APOLD1, BOC, BRI3, C2, C4B, CILP, COL11A2, DEFA1, DGKD, DHX16, DYNC1I1, DYNLT5, F13A1, FAM20A, FBLN5, GALNT17, HNRNPCL3, IFFO2, KGD4, LAMA2, LCN6, LOXL4, LYVE1, MFAP5, NFKBIL1, NHLH2, PDGFD, PDGFRA, PDS5B, PPP1R11, PPP1R3B, PRAMEF8, PRF1, PRKAG2, PXDNL, RNF212, SCD, SMOC2, SMURF1, SPINK1, THRSP, TIGD5, TMEM54

Column: engquist_et_al_2023_supplementary_table_1_ddad175.xlsx-TIRMpos_Ctrl_DEGs-Unnamed_1
Caption: genes up-regulated and 542 down-regulated after adjustment for multiple testing (Fig. 1A and B, **Supplementary Table S1**)  Click here for additional data file
Genes (2085): A4GALT, AAK1, AARS1, ABCA10, ABCA6, ABCA8, ABCA9, ABCC6, ABHD1, ABI3BP, ABLIM1, ACAN, ACAP2, ACER2, ACER3, ACKR1, ACKR2, ACKR3, ACKR4, ACLY, ACO1, ACOT7, ACP5, ACSL4, ACTC1, ACTG1, ACTMAP, ACTR1B, ADA, ADA2, ADAM12, ADAMTS14, ADAMTS19, ADAMTS2, ADAMTS3, ADAMTS5, ADAMTS7, ADAMTSL1, ADAMTSL2, ADAP1, ADCK2, ADCYAP1, ADD3, ADGRA2, ADGRD1, ADGRG6, ADH1B, ADH1C, ADIPOQ, ADK, ADM, ADORA1, ADORA3, ADRA2A, ADRB1, ADSL, AEBP1, AFF3, AGAP2, AGPAT1, AGTR1, AHNAK, AHNAK2, AHR, AIF1, AIFM1, AK4, AKAP1, AKAP11, AKAP12, ALCAM, ALDH18A1, ALDH1A2, ALDH1A3, ALDH1L1, ALDH1L2, ALDH3B1, ALDOC, ALKBH7, ALOX5AP, ALPG, ALPK1, ANG, ANGPTL2, ANGPTL5, ANGPTL7, ANGPTL8, ANKRD34A, ANKRD50, ANKS1A, ANLN, ANO8, ANPEP, ANTXR1, ANTXR2, ANXA1, ANXA2, ANXA5, AOC2, AOX1, AP3S1, AP3S2, APBB1, APBB1IP, APCDD1L, APEH, APOBEC3C, APOBEC3G, APOD, APOE, APOL4, APOL5, APOLD1, APP, ARAF, ARAP1, ARB2A, ARF1, ARHGAP20, ARHGAP36, ARHGAP4, ARHGDIG, ARHGEF10L, ARHGEF2, ARHGEF28, ARHGEF5, ARHGEF6, ARHGEF7, ARL4A, ARL4C, ARL4D, ARPC5, ARSD, ARSI, ART3, ART5, ASCC2, ASIC1, ASMTL, ASPHD2, ASPN, ASXL1, ATAD3A, ATG12, ATG4D, ATG7, ATL3, ATOH8, ATP1A1, ATP1B1, ATP2C1, ATP6AP2, ATP6V0B, ATP6V0C, ATP8B4, ATP9A, AUP1, AXL, AZIN2, B3GALT2, B3GNT7, B3GNT9, B4GALNT3, B4GALT3, BAD, BAG1, BATF3, BCAS1, BCAS4, BCAT1, BCHE, BCL2L15, BCL3, BDKRB2, BEND6, BEX3, BEX4, BGN, BHLHE22, BID, BIN3, BLNK, BLOC1S1, BLVRB, BMF, BMP5, BMPER, BMPR1B, BNIP1, BOC, BOD1, BRD4, BRI3, BRINP1, BRPF3, BSG, BTBD6, BTG3, BTK, BTN2A1, BTN2A2, C10orf67, C12orf75, C14orf132, C14orf180, C17orf58, C19orf12, C1QA, C1QB, C1QC, C1QTNF5, C1QTNF7, C1R, C1RL, C1S, C1orf167, C1orf174, C2, C21orf91, C3, C3orf80, C4A, C4B, C6, C6orf136, C7, C8orf88, CA12, CA13, CA2, CA3, CABLES1, CADM3, CADPS, CALCOCO2, CALHM2, CALHM6, CALN1, CAMK1D, CAMK2G, CAPN5, CAPN6, CARD6, CARMIL1, CASP12, CASP4, CAV1, CBLB, CBLN1, CBR3, CBX4, CCBE1, CCDC169, CCDC170, CCDC3, CCDC8, CCDC80, CCDC97, CCL13, CCL14, CCL18, CCL21, CCL26, CCN3, CCN5, CCNA1, CCNA2, CCNB1, CCNB3, CCND1, CCND2, CCNG1, CCNG2, CCR1, CCSAP, CD109, CD14, CD163, CD163L1, CD1C, CD200R1, CD209, CD248, CD276, CD302, CD33, CD36, CD4, CD44, CD68, CD74, CD81, CD83, CD84, CD86, CD8B, CD9, CD99, CDC50A, CDC50B, CDC6, CDCP1, CDH11, CDH19, CDK11B, CDK3, CDKN1A, CDKN2A, CDKN2B, CDO1, CDON, CDS1, CDYL2, CEBPA, CEBPB, CEBPZ, CEMIP, CENPB, CENPC, CEP126, CEP128, CEP164, CERCAM, CERS4, CES3, CFAP300, CFAP97, CFB, CFD, CFH, CFI, CFL1, CGNL1, CHAF1B, CHCHD4, CHD3, CHEK2, CHI3L1, CHI3L2, CHIT1, CHL1, CHMP5, CHPF, CHRDL1, CHRNA1, CHRND, CHRNG, CHST14, CHST7, CIDEA, CIDEC, CILP, CILP2, CIMAP3, CIPC, CKLF, CKS1B, CKS2, CLCA2, CLDN1, CLDN11, CLDN15, CLEC10A, CLEC11A, CLEC16A, CLEC3B, CLIC1, CLIC4, CLIP3, CLMB, CLMP, CLPTM1, CLSTN2, CLSTN3, CLTC, CLU, CLUH, CMA1, CMKLR1, CMKLR2, CMTM3, CMTM7, CNBD2, CNKSR2, CNN3, CNPY3, CNPY4, CNRIP1, CNTN1, CNTNAP4, COA7, COL11A1, COL12A1, COL14A1, COL16A1, COL18A1, COL19A1, COL1A1, COL1A2, COL21A1, COL22A1, COL25A1, COL3A1, COL5A1, COL5A2, COL6A1, COL6A2, COL6A3, COL6A6, COL8A2, COL9A3, COLEC12, COMP, COQ4, CORO7, COTL1, COXFA4L2, CP, CPA3, CPPED1, CPQ, CPVL, CPXM1, CPXM2, CRABP2, CRIM1, CRIP1, CRISPLD1, CRTAC1, CRYBB1, CRYL1, CSDC2, CSF1, CSF1R, CSF2RB, CSF3, CSNK1G2, CST3, CSTA, CSTB, CTCF, CTF1, CTHRC1, CTNNA1, CTSG, CTSK, CTSZ, CWC27, CXCL10, CXCL11, CXCL13, CXCL14, CXCL16, CXCL2, CXCL9, CXCR3, CXCR6, CYB561, CYB5A, CYB5R3, CYBA, CYBB, CYBRD1, CYFIP1, CYP19A1, CYP1B1, CYP26B1, CYP27A1, CYP4X1, CYP7B1, CYSLTR2, CYTH4, DAB2, DACT1, DAP, DAPK1, DAZAP1, DBNDD2, DBNL, DBX2, DCLK1, DCLRE1C, DCN, DCTPP1, DCX, DDAH1, DDAH2, DDR2, DDX59, DEFB103A, DEGS1, DEK, DENND2C, DGAT1, DGKD, DHPS, DHRS4L2, DHRS9, DHX38, DIO2, DIO3, DIP2C, DIRAS3, DISC1, DKK2, DMAP1, DMBT1, DMRT3, DNAAF10, DNAAF9, DNAH14, DNAI4, DNAJA3, DNAJC6, DNALI1, DNER, DNM1, DOCK11, DOCK2, DOK1, DOK2, DOK6, DOP1B, DPP4, DPP9, DPT, DPY19L3, DPYSL5, DRC9, DSC2, DSE, DTD1, DTL, DTX1, DTX4, DUSP1, DUSP3, DUSP4, DYNC1I1, DYNC2H1, DYNLT5, DZIP1, DZIP1L, E2F4, EBF1, EBF2, ECI1, ECM1, ECSIT, EDA2R, EDIL3, EDN1, EEF1A1, EEF1B2, EEF1D, EEF1G, EEF2, EEF2K, EEIG2, EFCAB7, EFEMP1, EFNA5, EFNB2, EFS, EGFL6, EGLN3, EIF1, EIF3B, EIF3F, EIF3L, EIF4B, EIF4EBP1, EIF4EBP2, EIF4EBP3, ELAVL2, ELMOD1, ELN, ELOVL3, ELOVL4, ELOVL6, ELOVL7, EMB, EMC1, EMD, EMID1, EMILIN1, EMILIN2, EML1, EMP1, EMP3, EMX2, EN2, ENC1, ENDOV, ENO2, ENPP2, ENPP6, EPB41L3, EPHA3, EPHB2, EPHB3, EPN1, EPPK1, EPS15, EPS8L2, ERBB3, ERFE, ERMAP, ESRRA, ETHE1, ETV1, ETV4, ETV5, EVA1B, EVC, EVC2, EVI2A, EVPL, EXOC8, EZR, F10, F11, F13A1, FADS2, FAIM2, FAM107B, FAM111B, FAM120AOS, FAM135B, FAM13A, FAM151A, FAM168B, FAM169A, FAM171B, FAM180A, FAM20A, FAM3C, FAP, FAR2, FAS, FASN, FASTKD1, FAT1, FBH1, FBLN1, FBLN2, FBLN5, FBN1, FBP1, FBXL2, FBXO17, FBXO2, FBXO45, FBXW5, FCER1A, FCER1G, FCGR1A, FCGR2A, FCGR2B, FCGR2C, FCRL5, FER1L6, FERMT3, FEZ1, FGD1, FGF10, FGF14, FGF2, FGF7, FGFR1, FGFR2, FGL2, FIBIN, FKBP10, FKBP9, FKRP, FLAD1, FLII, FLT1, FMO1, FN1, FNBP1L, FNDC1, FNDC3B, FNDC4, FOLR1, FOLR2, FOXD1, FOXI2, FRAT2, FREM1, FRK, FRMD7, FST, FSTL1, FTL, FUOM, FUZ, FXYD1, FYB2, FYN, FZD10, GABARAP, GABBR1, GABBR2, GABRB2, GADD45A, GADD45G, GAL3ST4, GALM, GALNS, GALNT10, GALNT16, GALNT17, GALNT5, GALNT7, GAP43, GAS1, GAS2L3, GAS7, GATM, GBA1, GBP2, GBP5, GCNT1, GDF6, GDNF, GEMIN4, GEMIN7, GFPT2, GFRA2, GGT5, GGT7, GGTA1, GJC2, GJD4, GLI2, GLI3, GLIPR1, GLIPR2, GLT8D2, GLYAT, GNA12, GNA14, GNA15, GNAI3, GNAO1, GNB4, GNG12, GNG2, GNG5, GNPDA2, GOLGA6L9, GOLM1, GPAM, GPC3, GPC6, GPI, GPM6B, GPNMB, GPR153, GPR158, GPR183, GPR34, GPR37, GPR68, GPRC5A, GPS2, GPSM2, GPX3, GPX8, GRAMD2B, GRB10, GRIA1, GRIA3, GRID2, GRK3, GRN, GRTP1, GSC, GSN, GSTM4, GSTM5, GUCD1, GXYLT2, GYG2, GYPC, H3-7, H3Y1, H6PD, HAAO, HACD4, HAND2, HAPLN3, HAS1, HAS2, HAVCR2, HBA2, HCCS, HCK, HCST, HDC, HDLBP, HEPACAM, HERC2, HEXD, HFE, HGF, HHEX, HHIPL1, HLA-DMB, HLA-DPA1, HLX, HM13, HMCES, HMGCS1, HNMT, HNRNPCL3, HNRNPL, HOOK2, HOXC10, HOXD10, HOXD9, HP, HPGD, HPGDS, HPRT1, HPSE, HR, HRH1, HS3ST1, HSD11B1, HSD17B11, HSF1, HSPBP1, HTR2B, HTRA1, IBSP, ICA1L, ICAM1, ID3, ID4, IER5, IER5L, IFFO1, IFFO2, IFI16, IFI27L2, IFI30, IFI44, IFI6, IFIT5, IFITM1, IFITM10, IFITM3, IFT172, IGBP1, IGF1, IGFBP4, IGFBP6, IGFBP7, IGLL5, IGSF1, IGSF22, IGSF6, IKBIP, IL10RA, IL10RB, IL13RA1, IL17RC, IL17RD, IL1R1, IL20RA, IL33, IL34, IL4I1, IMMP1L, IMPA2, INF2, INSIG1, INSR, INSYN1, INSYN2A, INTS1, IPCEF1, IQGAP1, IQGAP3, IQSEC1, IRF5, IRF8, ISCA1, ISG15, ISLR, ITGA11, ITGA3, ITGAM, ITGB1, ITGB3, ITGBL1, ITIH5, ITM2B, JAM3, JAZF1, JCHAIN, JRK, JTB, KANK2, KANSL3, KARS1, KAT8, KCNAB2, KCNC4, KCND1, KCND2, KCNJ3, KCNJ5, KCNK2, KCNMB3, KCNQ3, KCNT2, KCTD12, KDELR2, KDELR3, KDM4E, KGD4, KHDC1L, KIAA0319L, KIAA0930, KIAA1755, KIAA2013, KIF1A, KIF20A, KIRREL1, KIT, KLB, KLC4, KLF15, KLF5, KLHL2, KLHL22, KLHL29, KLHL3, KLHL4, KLHL42, KLRC4-KLRK1, KRABD4, KRT222, KRT25, KRT80, KSR1, KYNU, L1CAM, L3MBTL4, LACC1, LAG3, LAIR1, LAMA2, LAMA4, LAMC1, LAMC2, LAMP1, LAPTM5, LARP6, LARS1, LASP1, LAYN, LCLAT1, LCN6, LDLRAD3, LEP, LEPR, LEPROT, LFNG, LGALS12, LGALS2, LGALS3, LGALS3BP, LGALS8, LGI2, LGMN, LHFPL2, LIAS, LIFR, LILRB2, LILRB4, LILRB5, LIMA1, LIMK2, LIMS4, LIPA, LIPG, LIPT2, LIX1L, LMNA, LMNB2, LMO3, LOX, LOXL1, LOXL2, LOXL3, LOXL4, LPAR1, LPAR4, LPAR5, LPCAT2, LPCAT3, LPIN1, LRIG1, LRIG2, LRP1, LRP8, LRRC17, LRRC27, LRRC46, LRRCC1, LRRN3, LRRN4CL, LRTM1, LSP1, LTBP2, LTBP4, LTC4S, LTF, LTK, LUM, LVRN, LY6K, LY86, LY96, LYSET, LYVE1, LYZ, M1AP, MACF1, MAF1, MAGED2, MAGED4, MAGEH1, MAL2, MAMDC2, MAMDC4, MAN1A1, MAN2A2, MANBA, MAP10, MAP1A, MAP1B, MAP2K2, MAP2K7, MAP3K12, MAP4K4, MAP7D3, MAP9, MAPKAPK5, MAPRE1, MARCHF1, MARCKS, MARCO, MARVELD1, MAST4, MATN2, MBOAT2, MBP, MCM4, MCTP1, MCU, MCUB, MDFI, MDK, MED1, MED12L, MED13L, MEDAG, MEIS1, MEIS2, MEIS3, MELTF, MEOX2, MESD, MEST, METAP1D, MEX3A, MFAP2, MFAP4, MFAP5, MFN2, MFSD2A, MGP, MGST1, MIB1, MIB2, MICOS13, MID1, MIF, MIGA2, MILR1, MIPEP, MIX23, MKNK2, MLEC, MLLT11, MLX, MLYCD, MMP14, MMP16, MMP17, MMP2, MMP23B, MMP3, MMRN1, MOB1B, MOB3C, MOXD1, MPEG1, MPZ, MPZL1, MPZL2, MRAP, MRC1, MRC2, MRGPRF, MRPL27, MRPL37, MRPS15, MRPS25, MS4A14, MS4A2, MS4A4A, MS4A6A, MS4A7, MSL3B, MSR1, MT-CO1, MT-CYB, MT-ND1, MT-ND2, MT-ND3, MT-ND4, MT-ND4L, MT1A, MT1F, MTARC2, MTHFD1, MTIF3, MTSS2, MTURN, MTUS2, MUC1, MUSK, MVP, MXRA5, MXRA8, MYCL, MYCN, MYEF2, MYF5, MYH3, MYL10, MYL4, MYMK, MYMX, MYO1A, MYO7A, MYO9A, MYOC, MYOF, MYORG, MYPOP, NAALAD2, NAB1, NABP1, NAP1L2, NAP1L3, NAXE, NBL1, NCAM1, NCAPH2, NCF4, NCKAP1L, NCMAP, NCOA7, NCOR2, NCS1, NDN, NDRG1, NDRG4, NDUFB11, NEBL, NECAB1, NEFM, NEGR1, NEK9, NELFB, NELFCD, NES, NEURL4, NFKBIL1, NGFR, NHERF2, NHLH2, NHSL1, NHSL3, NIBAN2, NID1, NID2, NIM1K, NINJ1, NIPAL2, NIPSNAP1, NKAPD1, NLGN3, NMB, NMNAT2, NMNAT3, NNAT, NNMT, NOA1, NOG, NOP14, NOTCH2, NOTCH4, NOVA1, NOX4, NPC2, NPEPL1, NPEPPS, NPR3, NPTX1, NR1D1, NR1H3, NRCAM, NRSN2, NRXN1, NRXN2, NRXN3, NSUN3, NSUN5, NT5E, NTM, NTNG1, NTPCR, NTRK2, NUDC, NUDT8, NUMBL, NUP210, NXPH3, NXT2, OAF, OAS1, ODF2, ODF2L, OGN, OLFM4, OLFML1, OLFML2B, OLFML3, OLIG1, OMA1, OMD, ORAI2, ORAI3, OS9, OSBPL1A, OSBPL8, OSGIN2, OSMR, OSTF1, OSTN, OTOF, OTULINL, OXNAD1, OXTR, P2RX3, P2RX7, P2RY6, P3H3, P4HA3, PABPC5, PACS2, PAGE4, PAK3, PAK4, PALM3, PAM16, PAMR1, PAPLN, PAPPA2, PAPSS1, PARD6A, PARP3, PARP6, PARVA, PATL1, PAXIP1, PBLD, PCBP1, PCDH18, PCDH8, PCDHB10, PCDHB12, PCDHB14, PCDHB15, PCDHB4, PCDHGA12, PCDHGB2, PCDHGC3, PCIF1, PCK1, PCOLCE, PCSK5, PDCD1LG2, PDE3B, PDE4A, PDE5A, PDE7A, PDE8B, PDGFD, PDGFRA, PDGFRL, PDIA4, PDIA5, PDK2, PDLIM2, PDLIM4, PDS5B, PDZRN3, PEBP1, PEG10, PELI1, PENK, PERP, PEX1, PEX14, PEX5L, PFKFB2, PGA5, PGAM1, PGD, PGR, PGRMC1, PHB2, PHETA2, PHGDH, PHLDA1, PHLDB2, PHTF1, PHYHD1, PHYHIPL, PI16, PID1, PIGM, PIGZ, PIK3AP1, PIK3CG, PILRB, PIM3, PINLYP, PITPNM3, PKD2, PKHD1L1, PKIG, PLA2G2A, PLA2G4A, PLAAT4, PLAAT5, PLAC9, PLAGL1, PLAU, PLBD2, PLCE1, PLCH1, PLD1, PLEK, PLEKHA2, PLEKHA4, PLEKHA6, PLEKHG4, PLEKHH2, PLEKHO2, PLIN1, PLIN5, PLK4, PLP1, PLPP5, PLPPR4, PLSCR1, PLSCR3, PLSCR4, PLTP, PLXNB2, PMP2, PNMA1, PNMA8A, PNMA8B, PNPLA2, PNPLA3, PODN, POGLUT2, POLR2G, POLR3A, POLR3E, POLR3GL, POLRMT, POMT1, POU4F1, PPARGC1A, PPIA, PPIB, PPM1G, PPM1M, PPP1R11, PPP1R18, PPP1R1B, PPP1R3B, PPP1R3D, PPP1R3G, PPP6C, PPT1, PPTC7, PRAG1, PRAMEF1, PRAMEF12, PRAMEF14, PRAMEF15, PRAMEF17, PRAMEF18, PRAMEF2, PRAMEF4, PRAMEF5, PRAMEF6, PRAMEF8, PRAMEF9, PRCP, PRELID1, PRELP, PRG4, PRICKLE2, PRIM2, PRIMA1, PRKAG2, PRKAR2B, PRLR, PRMT2, PRNP, PROCR, PROS1, PRPF19, PRPF8, PRR13, PRR5, PRR7, PRRT2, PRRX2, PRSS12, PRTFDC1, PSD3, PSMB8, PTBP3, PTEN, PTGDS, PTGES, PTGFR, PTGFRN, PTGS1, PTK7, PTN, PTPDC1, PTPN13, PTPN20, PTPN22, PTPRA, PTPRD, PTPRE, PTPRF, PTPRH, PTPRS, PTRH1, PTX3, PXDN, PXDNL, PXT1, PYCARD, PYGL, QARS1, R3HCC1, RAB11B, RAB23, RAB27B, RAB31, RAB32, RAB3C, RAB3IL1, RAB42, RAB7A, RAB8B, RAD23A, RAI14, RALBP1, RALGAPA2, RALY, RAP2B, RARRES2, RASA4B, RASSF2, RBM28, RBM45, RBM47, RBP4, RCN3, RDH11, RECK, RECQL, REEP3, REEP4, RENBP, REPS2, REST, REXO2, REXO4, RFFL, RFNG, RFPL4B, RFX2, RGL1, RGS1, RGS10, RGS11, RGS13, RGS16, RGS19, RHEX, RHPN1, RIC8B, RICTOR, RILPL1, RIMBP3, RIMS3, RIPK2, RNASE1, RNASE4, RNASE6, RNASEL, RNF123, RNF126, RNF145, RNF157, RNF167, RNF187, RNF212, RNF24, RNF38, RNPS1, ROBO1, ROGDI, ROR2, RP9, RPE, RPIA, RPL10, RPL22L1, RPL29, RPL32, RPL37A, RPL38, RPL8, RPLP1, RPP25, RPS15, RPS15A, RPS2, RPS6KA6, RRBP1, RSAD1, RTL5, RTN3, RUBCNL, RUNX1, RUNX2, RUSC2, RWDD1, RWDD4, S100A10, S100A11, S100A13, S100A2, S100A4, S100A6, S100B, SAA1, SAA2, SAMD11, SAMD4A, SAMHD1, SAMM50, SAMSN1, SAT1, SBK2, SBNO1, SCARA3, SCARA5, SCD, SCD5, SCG2, SCIN, SCML1, SCN5A, SCN9A, SCRIB, SCRN1, SCUBE1, SCYL1, SDC1, SDC2, SDCBP, SDF2L1, SDR39U1, SDSL, SEC11A, SEC14L2, SEC22B, SEC24C, SEC24D, SECTM1, SELENOM, SELENOP, SELP, SEMA3A, SEMA5A, SEPTIN5, SEPTIN7, SEPTIN8, SERF1A, SERINC2, SERP2, SERPINA3, SERPINB1, SERPINB12, SERPING1, SERPINH1, SERTAD4, SESN3, SETBP1, SFRP1, SFRP4, SFT2D2, SFXN3, SFXN4, SGCE, SGK1, SGPP1, SGTA, SH2B2, SH2D4A, SH3BGRL, SH3BGRL3, SH3BP4, SH3PXD2B, SH3RF3, SHARPIN, SHISAL1, SHMT2, SHOX2, SHTN1, SIGLEC1, SIGLEC6, SIGLEC8, SIM2, SIRPA, SIRT7, SIVA1, SLAMF8, SLC15A3, SLC16A2, SLC16A3, SLC17A7, SLC18A2, SLC19A2, SLC1A5, SLC25A19, SLC25A24, SLC25A25, SLC25A30, SLC25A33, SLC25A34, SLC25A37, SLC25A39, SLC25A40, SLC25A43, SLC27A1, SLC29A3, SLC29A4, SLC2A10, SLC34A2, SLC35D2, SLC35F2, SLC40A1, SLC41A2, SLC47A1, SLC47A2, SLC4A3, SLC60A1, SLC66A2, SLC66A3, SLC6A8, SLC7A1, SLC9A9, SLCO2B1, SLIT3, SLITRK2, SLITRK6, SLPI, SLX9, SMAD9, SMC1A, SMG5, SMIM19, SMIM32, SMN1, SMOC1, SMOC2, SMURF1, SMYD4, SNAI2, SNCAIP, SNCB, SNUPN, SNX18, SNX19, SNX31, SNX7, SOAT1, SOD3, SORBS2, SORCS2, SORT1, SOX11, SOX4, SP100, SPARC, SPATA6, SPEG, SPHK1, SPIN3, SPIN4, SPINK1, SPINK5, SPINT2, SPOCD1, SPON1, SPON2, SPP1, SPRED1, SPRED2, SPRED3, SPSB3, SPSB4, SPTAN1, SPTBN1, SPTBN4, SQOR, SREBF2, SRF, SRGAP2C, SRPX, SRPX2, SRSF4, SRSF8, SS18, SSC5D, SSR4, ST13, ST14, ST3GAL2, ST3GAL5, ST6GALNAC5, ST8SIA2, STAB1, STAC, STARD3NL, STARD9, STIMATE, STING1, STK25, STK35, STK38L, STMN1, STMN2, STMN3, STOML2, STT3B, STX1B, SULF1, SULF2, SUMF1, SUN1, SUPT7L, SUPV3L1, SUSD1, SUSD4, SVEP1, SWAP70, SYNE3, SYNGAP1, SYPL1, SYT1, SYT11, SYVN1, TACC2, TACSTD2, TAFA5, TAGLN2, TBC1D16, TBC1D8, TBC1D9, TBCB, TBCEL, TBX1, TBXAS1, TC2N, TCAF2, TCEAL7, TCEAL9, TCF21, TCF7L2, TCTN1, TDRD3, TEAD3, TENT5A, TESMIN, TEX264, TFEC, TFPI, TGFB3, TGFBI, TGFBR2, TGFBR3, TGFBR3L, TGIF2, THAP1, THAP11, THBS2, THBS4, THEMIS2, THRA, THRSP, THY1, TIMP1, TIMP2, TIPARP, TIPE3, TLK1, TLL1, TLN2, TM7SF3, TMED3, TMEM119, TMEM121, TMEM123, TMEM131, TMEM132C, TMEM132E, TMEM14A, TMEM158, TMEM164, TMEM175, TMEM176A, TMEM176B, TMEM187, TMEM198, TMEM200A, TMEM222, TMEM225B, TMEM243, TMEM250, TMEM256, TMEM263, TMEM43, TMEM50A, TMEM54, TMEM59L, TMEM63C, TMEM98, TMIGD3, TMSB10, TMSB4X, TMT1B, TMTC1, TMUB1, TMX1, TMX2, TMX3, TNC, TNFAIP8, TNFRSF11A, TNFRSF11B, TNFRSF19, TNFRSF21, TNFSF13, TNFSF13B, TNFSF8, TNFSF9, TNMD, TNNT2, TNXB, TOMM40, TOX, TP53I3, TPGS2, TPPP3, TPRG1L, TPSAB1, TPSB2, TPST2, TPT1, TPX2, TRABD, TRAF4, TRAF5, TRAK2, TRAM1, TRAM1L1, TRAM2, TRANK1, TRARG1, TREM2, TRIL, TRIM2, TRIM29, TRIM38, TRIM4, TRIM43, TRIM47, TRIP10, TRIQK, TRO, TRPC1, TRPC6, TRPM2, TRPV6, TSEN2, TSHZ2, TSHZ3, TSKU, TSPAN1, TSPAN11, TSPAN15, TSPAN4, TSTD1, TTC24, TTC7A, TTPA, TTYH3, TUB, TUBA1A, TUBA1C, TUBB3, TUBB6, TULP4, TUT4, TWF1, TWIST1, TWIST2, TWSG1, TXN, TXNDC12, TYRO3, TYROBP, UBA2, UBAC1, UBALD2, UBE2C, UBE2L6, UBIAD1, UBOX5, UBTD2, UBXN1, UBXN10, UBXN6, UCHL1, UCK1, UCP3, ULBP3, ULK2, ULK4, UNC13A, UNC5C, UNC93B1, UPP1, UQCC5, USP10, USP21, USP24, USP35, UST, UTS2R, UVSSA, VAT1, VAV2, VCAM1, VCAN, VENTX, VGLL3, VILL, VIM, VIT, VKORC1, VMA21, VNN1, VPS13D, VPS26C, VPS4A, VPS9D1, VRK1, VSIG4, VTI1B, VWA2, VWA5A, VWC2, WASF1, WDR13, WDR19, WDR5, WDSUB1, WIPF1, WIZ, WNK1, WRNIP1, XCR1, XG, XPNPEP2, XRCC4, YAP1, YBX1, YPEL1, YWHAZ, ZBED1, ZBTB17, ZBTB44, ZBTB7C, ZDHHC20, ZDHHC5, ZFP28, ZFP30, ZFP36L2, ZFTRAF1, ZMAT3, ZMPSTE24, ZMYND15, ZNF121, ZNF16, ZNF236, ZNF302, ZNF341, ZNF358, ZNF382, ZNF385D, ZNF436, ZNF496, ZNF503, ZNF524, ZNF529, ZNF556, ZNF569, ZNF624, ZNF688, ZNF706, ZNF711, ZNF727, ZNF74, ZNF76, ZNF764, ZNF768, ZNF778, ZNF780B, ZNF787, ZNF793, ZNF83, ZNF839, ZNF843, ZNF880, ZSCAN12, ZSWIM6, ZW10, ZXDC
